Paper: PMC12202069
Gene lists read by software from the paper's tables and supplementary files (Rummagene). Names were converted to human gene symbols, whatever the organism studied; row order is not kept.

Column: 5536318.f4.pdf-109-Gene
Genes (8): HMGCR, CA8, GFUS, ACP2, NMRAL1, GBP1, CBX6, BATF2
